Paper: PMC8684646 (part 3 of 11)
Source: Rummagene, which extracts columns of genes from supplementary tables. Genes are given as human symbols even where the study used another organism, and not in the table's order.

Column: 13099_2021_474_MOESM3_ESM.xlsx-O_Lactobacillales_RNT-ID
Caption: the TWAS of 157 microbial traits were performed by FUSION. In presence/absence (P/A-HB) phenotype, 169**3**  Additional file 3: Table S3. TWAS results for gut microbiota in transverse colon
Genes (17): NTPCR, LSG1, SIL1, NPLOC4, TMX4, GP6, TUBGCP4, TPSB2, ZNF232, IGFLR1, NAIF1, C9orf43, RNF14, BSCL2, SRPK2, TRMT10B, DRC9

Column: 13099_2021_474_MOESM3_ESM.xlsx-O_Rhodospirillales_HB-ID
Caption: the TWAS of 157 microbial traits were performed by FUSION. In presence/absence (P/A-HB) phenotype, 169**3**  Additional file 3: Table S3. TWAS results for gut microbiota in transverse colon
Genes (12): RASA4B, POM121, NUP98, GPR19, TMEM9, TMEM204, APOL4, SPG11, PLA2G4C, CATSPERB, MCOLN2, PTBP2

Column: 13099_2021_474_MOESM3_ESM.xlsx-O_Rhodospirillales_RNT-ID
Caption: the TWAS of 157 microbial traits were performed by FUSION. In presence/absence (P/A-HB) phenotype, 169**3**  Additional file 3: Table S3. TWAS results for gut microbiota in transverse colon
Genes (13): ZNF587, IFT140, MRPL4, SLC35E2B, TMEM129, NRROS, IDUA, PRR12, ABCD4, ELP1, DCAKD, PDP1, GJB5

Column: 13099_2021_474_MOESM3_ESM.xlsx-O_Selenomonadales_RNT-ID
Caption: the TWAS of 157 microbial traits were performed by FUSION. In presence/absence (P/A-HB) phenotype, 169**3**  Additional file 3: Table S3. TWAS results for gut microbiota in transverse colon
Genes (15): RASGEF1B, SERPINE2, SURF1, C7, RPS6KB2, DCTD, NTAQ1, MPV17L, PLA2G4E, CHST2, LIMK2, VANGL2, ZNF10, SND1, CNGA3

Column: 13099_2021_474_MOESM3_ESM.xlsx-P_Firmicutes_RNT-ID
Caption: the TWAS of 157 microbial traits were performed by FUSION. In presence/absence (P/A-HB) phenotype, 169**3**  Additional file 3: Table S3. TWAS results for gut microbiota in transverse colon
Genes (18): RNF40, ASTE1, SACM1L, SLC25A16, VPS36, GOLGA8B, CNOT6L, OTOGL, INCENP, ADAT2, NEK11, ZNF443, ALOX5, ALG1L2, MMP17, TMEM204, PSMD2, IFI27L2

Column: 13099_2021_474_MOESM3_ESM.xlsx-P_Lentisphaerae_HB-ID
Caption: the TWAS of 157 microbial traits were performed by FUSION. In presence/absence (P/A-HB) phenotype, 169**3**  Additional file 3: Table S3. TWAS results for gut microbiota in transverse colon
Genes (16): RASA4, ZKSCAN5, UBXN2B, GPIHBP1, MMP23B, NDUFV3, ZNF713, CDC45, RPS3, ARHGAP19, RHOD, GLYCTK, N4BP2, DAD1, GALNT17, ESYT2

Column: 13099_2021_474_MOESM3_ESM.xlsx-P_Lentisphaerae_RNT-ID
Caption: the TWAS of 157 microbial traits were performed by FUSION. In presence/absence (P/A-HB) phenotype, 169**3**  Additional file 3: Table S3. TWAS results for gut microbiota in transverse colon
Genes (15): MRC1, PON3, GCN1, TTL, MCM9, PSMB3, FRMD1, BHMT2, ATP1A2, RNF112, EFCAB6, MAN2B1, FBXL22, DDRGK1, CNTN1

Column: 13099_2021_474_MOESM3_ESM.xlsx-P_Proteobacteria_RNT-ID
Caption: the TWAS of 157 microbial traits were performed by FUSION. In presence/absence (P/A-HB) phenotype, 169**3**  Additional file 3: Table S3. TWAS results for gut microbiota in transverse colon
Genes (12): POLM, DNAJB12, ZNF454, SAXO2, C2CD2, POM121, GTF2H2C, DNAAF3, CRLS1, TRIO, ZFYVE28, NELFB

Column: 13099_2021_474_MOESM5_ESM.xlsx-C_Actinobacteria_RNT-ens_gene_id
Caption: The integral fine mapping results are shown in Additional file **5**  Additional file 5: Table S5. Fine mapping results for gut microbiota in sigmoid colon
Genes (60): SAR1A, MMP25, MAP7, COX20, TYSND1, WDR73, HDAC9, NUDT13, POLR1F, IL32, PCDH20, IFT38, VANGL2, VCL, SPOCK2, DCT, TM6SF1, PCP4L1, DRC8, SLC29A3, PSAP, ALPK3, TOMM40L, TRAP1, ATOH7, MDH1B, COPA, FLYWCH1, STOX1, ZDBF2, AKT3, NDUFS1, CENPE, GPR180, MICU1, TSTD1, NAA60, GOLGA6L4, CISD2, CFAP70, CHST3, PEX7, ASCC1, ABCC4, CORO7, BDH2, ADK, SDHC, NLRC3, VSIG8, NMB, DNMT3B, TSPAN15, PPA1, F11R, CPO, TP53INP2, RUFY2, DNA2, MAP1LC3A

Column: 13099_2021_474_MOESM5_ESM.xlsx-C_Actinobacteria_RNT-mol_name
Caption: The integral fine mapping results are shown in Additional file **5**  Additional file 5: Table S5. Fine mapping results for gut microbiota in sigmoid colon
Genes (61): MICU1, NUDT13, FCGR2C, IFT38, ABCC4, PPA1, VSIG8, TSTD1, SDHC, VANGL2, CPO, DNMT3B, TOMM40L, ASCC1, MMP25, DRC8, RUFY2, PCP4L1, HDAC9, TYSND1, NAA60, NLRC3, CISD2, ATOH7, CFAP70, CORO7, DNA2, COPA, IL32, F11R, NMB, SAR1A, STOX1, CENPE, WDR73, DCT, CHST3, PSAP, TSPAN15, ZDBF2, TRAP1, BDH2, TP53INP2, ADK, SLC29A3, FLYWCH1, VCL, PEX7, MAP1LC3A, SPOCK2, GOLGA6L4, AKT3, PCDH20, NDUFS1, MDH1B, MAP7, COX20, TM6SF1, GPR180, ALPK3, POLR1F

Column: 13099_2021_474_MOESM5_ESM.xlsx-C_Alphaproteobacteria_HB-ens_gene_id; 13099_2021_474_MOESM5_ESM.xlsx-C_Alphaproteobacteria_HB-mol_name
Caption: The integral fine mapping results are shown in Additional file **5**  Additional file 5: Table S5. Fine mapping results for gut microbiota in sigmoid colon
Genes (70): EPN3, SRGAP3, PITRM1, USP36, STPG4, FSIP2, ARNT2, NUDT17, GAA, OPRL1, CSE1L, MRPL27, SAMD14, QRSL1, PSMA4, NME1, CNTN6, NME1-NME2, CHRNA3, ANKRD40, USP25, CRELD1, NKAIN4, ACP6, CIB2, MSH2, ENGASE, ZDBF2, NBPF12, CTSH, MTCL3, CCDC40, LIPI, CSRP2, NDUFS1, SLC38A10, RGS19, NDUFAF8, RTEL1, CHD1L, JAGN1, MTHFS, FMO5, DDX27, XYLT2, LIME1, SPATA20, PREX1, ADAMTS7, CPO, SLC26A11, SGCA, FAM171B, EPCAM, ACSBG1, ABCC3, COL1A1, SLC9A8, MDH1B, RNF213, CARD14, KIAA0408, PCMTD2, MYCBPAP, UBL3, C1QTNF1, RPUSD3, TATDN2, ARFGEF2, METTL15

Column: 13099_2021_474_MOESM5_ESM.xlsx-C_Alphaproteobacteria_RNT-ens_gene_id; 13099_2021_474_MOESM5_ESM.xlsx-C_Alphaproteobacteria_RNT-mol_name
Caption: The integral fine mapping results are shown in Additional file **5**  Additional file 5: Table S5. Fine mapping results for gut microbiota in sigmoid colon
Genes (58): SPOCD1, P4HA2, CLXN, PI4K2B, LGI2, LEFTY1, CSPG5, MANEA, SLC30A8, TECR, HSDL2, ASPG, LRRC8B, CYP4F11, SIVA1, CDC42SE2, GBP3, FUT9, ZCCHC17, MCEE, PPP1R13B, ZNF333, TDRD9, RNF183, GBP7, NDUFAF4, HINT1, CERS6, ZFYVE21, SUSD1, GBP1, ITPKB, SPC25, CEP170B, H3-3A, RAPGEF6, PLTP, PREX1, GPR63, ZNF334, PRADC1, MCM4, ANKRD9, UTP23, KIF3A, LBR, G6PC2, XRCC3, ANAPC4, CDC26, KYAT3, CCR2, FAM135B, COL16A1, ACSL6, TIMCC, CRIPTO, SAMD12

Column: 13099_2021_474_MOESM5_ESM.xlsx-C_Deltaproteobacteria_RNT-ens_gene_id; 13099_2021_474_MOESM5_ESM.xlsx-C_Deltaproteobacteria_RNT-mol_name
Caption: The integral fine mapping results are shown in Additional file **5**  Additional file 5: Table S5. Fine mapping results for gut microbiota in sigmoid colon
Genes (86): SELENOM, TRIM23, WDR18, CPSF2, MIER2, FAM174C, TRIP11, SOS2, SLC5A4, PHLPP2, EFNB3, USP36, PES1, TOMM7, ACADVL, PGBD1, SLC38A10, GPX4, ATXN3, MTMR3, SFI1, SLC26A11, RNF213, RBM19, RAB33B, FKBP7, LSM7, ZSCAN31, NUP88, ZKSCAN3, DMAC2L, OSBP2, ALOX12, L2HGDH, NIPSNAP1, CCDC40, RIN3, EFHB, PPWD1, CMTR2, SLC24A4, AMH, ENGASE, AGPS, NDUFC1, ATP8B3, TC2N, CHRNB1, RHBDD3, ZNF821, ELP5, C1QTNF1, MED31, MAST4, ZSCAN23, SEC14L6, THOC5, INPP5J, PJVK, EIF5A, ZNF165, NUP42, CATSPERB, NDUFAF8, VCPKMT, GKAP1, GAA, APC2, SLC35E4, DHODH, LIMK2, RPL36AL, RPS6KA5, TCN2, PLPP2, KLHL7, NEURL4, TRAPPC13, ZNF391, CARD14, KIAA0753, GPNMB, ZNF23, BTBD2, NLRP1, POLR2E

Column: 13099_2021_474_MOESM5_ESM.xlsx-C_Gammaproteobacteria_RNT-ens_gene_id; 13099_2021_474_MOESM5_ESM.xlsx-C_Gammaproteobacteria_RNT-mol_name
Caption: The integral fine mapping results are shown in Additional file **5**  Additional file 5: Table S5. Fine mapping results for gut microbiota in sigmoid colon
Genes (24): NBPF12, ATF4, NPTXR, CHD1L, CBY1, TUSC3, LIPI, GATB, CCDC80, ADRA1D, FMO5, APOBEC3G, TMEM230, GTPBP8, ARFIP1, APOBEC3D, C6orf62, NUDT17, SLC35A5, ACP6, POU1F1, GPLD1, ALDH5A1, MRS2

Column: 13099_2021_474_MOESM5_ESM.xlsx-Div_Chao1_RNT-ens_gene_id; 13099_2021_474_MOESM5_ESM.xlsx-Div_Chao1_RNT-mol_name
Caption: The integral fine mapping results are shown in Additional file **5**  Additional file 5: Table S5. Fine mapping results for gut microbiota in sigmoid colon
Genes (52): NUP54, WDSUB1, ST8SIA1, NAAA, SLC33A1, DAPL1, LDAH, NCK2, SSR3, EFHB, TES, EPB41L3, TTC32, LY75, TNKS2, PLCH1, FAM78B, ITGB6, MDFIC, PLA2R1, BTBD16, TMEM253, MRPS9, CNOT6L, C2CD5, TOX4, CCDC181, FAM47E, ECRG4, PARP2, HTR7, MISO1, FRAS1, CHST15, CCDC158, GOLT1B, CAPZA2, MAEL, PYROXD1, MATN3, MET, NME7, GPR26, ARMS2, FAM47E-STBD1, ART3, GYS2, TIPRL, DKK1, OSGEP, SEPTIN11, PLEKHA1

Column: 13099_2021_474_MOESM5_ESM.xlsx-Div_NumberGenera_RNT-ens_gene_id; 13099_2021_474_MOESM5_ESM.xlsx-Div_NumberGenera_RNT-mol_name
Caption: The integral fine mapping results are shown in Additional file **5**  Additional file 5: Table S5. Fine mapping results for gut microbiota in sigmoid colon
Genes (45): TES, ECRG4, MRPS9, EFHB, EPB41L3, OSGEP, FRAS1, CAPZA2, FAM47E-STBD1, C2CD5, PARP2, DKK1, FAM47E, PLA2R1, NAAA, GYS2, ITGB6, DAPL1, MET, SEPTIN11, TIPRL, PYROXD1, HTR7, MAEL, CNOT6L, SSR3, MDFIC, MISO1, TNKS2, FBXW8, ST8SIA1, CCDC158, GOLT1B, NCK2, SLC33A1, NME7, LY75, TMEM253, ART3, CCDC181, FAM78B, PLCH1, WDSUB1, NUP54, TOX4

Column: 13099_2021_474_MOESM5_ESM.xlsx-Div_Shannon_RNT-ens_gene_id; 13099_2021_474_MOESM5_ESM.xlsx-Div_Shannon_RNT-mol_name
Caption: The integral fine mapping results are shown in Additional file **5**  Additional file 5: Table S5. Fine mapping results for gut microbiota in sigmoid colon
Genes (41): HTR7, GPNMB, SIRPB1, MET, NT5DC2, NISCH, TOMM7, ANO2, RFT1, FAM110A, STPG4, TES, MDFIC, TEX264, NSFL1C, PPM1M, RAD54L2, CRYL1, STIMATE, ITIH4, TMC2, CHDH, NEK4, C20orf96, DNAI7, DNAH11, MCFD2, TNKS2, TRIB3, EPCAM, RSPO4, ACTR8, TDRD5, NUP42, KLHL7, TOR3A, CAPZA2, PSMF1, RALGPS2, ATP6V1E2, IFT88

Column: 13099_2021_474_MOESM5_ESM.xlsx-F_Acidaminococcaceae_RNT-ens_gene_id; 13099_2021_474_MOESM5_ESM.xlsx-F_Acidaminococcaceae_RNT-mol_name
Caption: The integral fine mapping results are shown in Additional file **5**  Additional file 5: Table S5. Fine mapping results for gut microbiota in sigmoid colon
Genes (84): RTL10, HEPHL1, SEC31B, SLC25A15, HDDC2, SH3BGR, MMS22L, MRS2, MRE11, MGST3, KIAA0408, HEY2, VSTM5, IGSF5, FAM78B, GLT8D2, RGCC, BLOC1S2, HSDL2, DKK1, CCDC116, ZDBF2, OR52N4, ZKSCAN2, NDUFS1, SMPD1, MED17, NDUFAF5, TIMM10B, RNF183, HACD4, MED15, HABP4, BCAR1, PI4KA, MACROD2, SLC71A2, ABCC2, B3GALT5, RASSF10, UGT2B11, PPIL2, PRKCB, SNAP29, TOP3B, LCA5L, SLC5A11, PANX1, NOPCHAP1, AKAP11, PSMG1, ZFP1, BKGD, TRIM3, ALDH5A1, CAVIN3, CPO, ARVCF, NDUFAF4, ERCC6L2, CFAP44, GLG1, DNMBP, GPR83, SMCO4, CNGA4, TAF1B, GRAMD1C, MDH1B, CWF19L1, LZTR1, CDC26, GTPBP8, ALDH9A1, VWA8, GPLD1, CCDC80, UBQLNL, USP45, C6orf62, SLC41A2, SUSD1, CHST11, GET1

Column: 13099_2021_474_MOESM5_ESM.xlsx-F_Coriobacteriaceae_RNT-ens_gene_id
Caption: The integral fine mapping results are shown in Additional file **5**  Additional file 5: Table S5. Fine mapping results for gut microbiota in sigmoid colon
Genes (33): MROH7, SEMA4B, RTEL1, NKAIN4, DROSHA, GDPGP1, AP3S2, SLC22A1, C5orf22, LIME1, WTAP, FBXL7, DET1, PCDH20, AGPS, FKBP7, POLG, USP35, PJVK, TRPC6, PEX11A, MRPL18, DIDO1, CABLES2, GTF2H5, ABHD2, MGST3, TUSC3, USP24, IQGAP1, NTSR1, CEP126, BIRC7

Column: 13099_2021_474_MOESM5_ESM.xlsx-F_Coriobacteriaceae_RNT-mol_name
Caption: The integral fine mapping results are shown in Additional file **5**  Additional file 5: Table S5. Fine mapping results for gut microbiota in sigmoid colon
Genes (34): FKBP7, RTEL1, C5orf22, TRPC6, CEP126, TUSC3, SEMA4B, AGPS, ABHD2, DROSHA, NKAIN4, LIME1, BIRC7, FBXL7, PEX11A, AP3S2, PJVK, PCDH20, DIDO1, GDPGP1, DET1, IQGAP1, SOD2, USP24, GTF2H5, POLG, NTSR1, MROH7, USP35, MGST3, WTAP, MRPL18, CABLES2, SLC22A1

Column: 13099_2021_474_MOESM5_ESM.xlsx-F_Desulfovibrionaceae_RNT-ens_gene_id
Caption: The integral fine mapping results are shown in Additional file **5**  Additional file 5: Table S5. Fine mapping results for gut microbiota in sigmoid colon
Genes (54): SNX31, SPAG1, SLMAP, INPP5J, PES1, EFHB, YWHAZ, PDHB, WDR41, RPS6KA5, RPP14, PXK, SELENOM, ZSCAN31, SFI1, NMT2, TC2N, CRHBP, PGBD1, LIMK2, RBM19, ATXN3, TRIP11, AZIN1, ZCRB1, SLC35E4, SLC24A4, LYSMD4, F2R, OLAH, TMEM230, ACOX2, DCAF13, RAB33B, ZKSCAN3, ZNF165, CATSPERB, LRRC28, NDUFC1, CPSF2, ANKRD46, ZSCAN23, ADRA1D, PPHLN1, BAALC, SLC5A4, ZNF391, RIN3, TCN2, PTER, RASA1, GXYLT1, C5orf22, PGPEP1L

Column: 13099_2021_474_MOESM5_ESM.xlsx-F_Desulfovibrionaceae_RNT-mol_name
Caption: The integral fine mapping results are shown in Additional file **5**  Additional file 5: Table S5. Fine mapping results for gut microbiota in sigmoid colon
Genes (55): PGPEP1L, SFI1, SPAG1, AZIN1, ACOX2, ZNF391, RIN3, SLC35E4, ZCRB1, NDUFC1, CATSPERB, SLC24A4, RBM19, TMEM230, LYSMD4, DCAF13, OLAH, ATXN3, PGBD1, SLMAP, SELENOM, PES1, PDHB, BAALC, ANKRD46, RPP14, CPSF2, GXYLT1, SNX31, LRRC28, ZNF165, RASA1, PXK, TC2N, EFHB, PTER, TRIP11, PPHLN1, PDE8B, SLC5A4, RAB33B, ZSCAN31, CRHBP, ZKSCAN3, C5orf22, ZSCAN23, WDR41, TCN2, LIMK2, INPP5J, RPS6KA5, NMT2, YWHAZ, F2R, ADRA1D

Column: 13099_2021_474_MOESM5_ESM.xlsx-F_Enterobacteriaceae_RNT-ens_gene_id; 13099_2021_474_MOESM5_ESM.xlsx-F_Enterobacteriaceae_RNT-mol_name
Caption: The integral fine mapping results are shown in Additional file **5**  Additional file 5: Table S5. Fine mapping results for gut microbiota in sigmoid colon
Genes (32): ACTC1, PLCL2, MRPL19, SCIMP, GDF6, MIS12, ADAD2, MBTPS1, NUP88, ANKRD28, CAPRIN2, CHRNE, ALOX15, KLHL36, GCFC2, ENO3, TACR1, GP1BA, C17orf107, TSPYL5, ANKRD26, WAC, NEIL2, NLRP1, USP6, TAF1C, MASTL, ZNF232, GOLGA8B, FAM86B2, CTSB, ATP2C2

Column: 13099_2021_474_MOESM5_ESM.xlsx-F_Enterococcaceae_RNT-ens_gene_id; 13099_2021_474_MOESM5_ESM.xlsx-F_Enterococcaceae_RNT-mol_name
Caption: The integral fine mapping results are shown in Additional file **5**  Additional file 5: Table S5. Fine mapping results for gut microbiota in sigmoid colon
Genes (109): SLC5A2, MTERF4, SNRPC, RPS18, HLA-DMA, HSD17B8, GRM4, ITPR3, TACC3, KRABD5, ARMC12, PKDCC, AVEN, AURKC, TRMT44, UVSSA, TMEM178A, ZNF17, ADK, RRAGC, RPS5, ZNF419, ZNF497, DRD2, ZNF211, AP3M1, ZNF837, VN1R1, TGFB1I1, EML4, ING5, MILR1, ANO7, CHST15, RPL10A, SMARCD2, HACD4, TEX2, MB21D2, GGACT, INSYN2A, ZNF544, OXCT2, P3H2, ACOX3, TRIT1, DCAF7, MAEA, SLC26A1, ZNF132, TMPRSS5, HAAO, FGFR3, ZNF586, TMTC4, ZNF749, EPB41L3, ARPC5L, PPP6C, TMEM132B, HDLBP, ACSS3, ZNF470, ARMS2, TAF11, BTBD16, ZFYVE28, GAREM1, GOLGA8N, PLEKHA1, PBX3, VCL, BLTP3A, AQP12A, ZNF772, PSMB7, KAT8, PPIE, BOK, ZNF718, GRK4, PCCA, ZNF304, LRP1B, TTC12, BMP8A, FTSJ3, ANKK1, ZNF587, RFLNA, ZNF417, ZNF773, OSTN, BAK1, LRMDA, NDUFS5, EPHA4, RNF4, SLC49A3, CD79B, GPR35, GOT2, PSMC5, ZNF584, CFAP70, GPR26, GOLGA1, PCGF3, RPS10

Column: 13099_2021_474_MOESM5_ESM.xlsx-F_Erysipelotrichaceae_RNT-ens_gene_id; 13099_2021_474_MOESM5_ESM.xlsx-F_Erysipelotrichaceae_RNT-mol_name
Caption: The integral fine mapping results are shown in Additional file **5**  Additional file 5: Table S5. Fine mapping results for gut microbiota in sigmoid colon
Genes (74): ZNF528, ACYP2, FAM149A, KLHL14, H3-3A, ZNF880, GRK4, DOK7, NOTCH4, ZNF468, LST1, LILRA3, SCIN, HDLBP, HLA-DRB1, HLA-DMA, SKIC2, FARP2, LY6G5B, SLC25A26, ZFYVE28, DNAAF10, MICA, ING5, CLSTN2, UFSP2, HLA-B, TMC4, ZNF415, ALDH7A1, CYP4V2, HLA-DRB5, CDKAL1, ZNF600, ITPKB, KLKB1, CFAP96, PBX2, NDUFA3, BAG6, GPR75-ASB3, ZNF83, RNF7, GAL3ST2, ZNF665, HLA-DQB1, CFAP97, ZNF320, BOK, CYP21A2, LBR, PNO1, CENPU, ATF6B, CSNK2B, ZNF841, ZNF160, HLA-DQB2, RNF4, HLA-DQA2, ZNF331, ZNF761, ZNF534, VWDE, HLA-DQA1, GPANK1, ANO7, D2HGDH, STOX2, PIK3C3, C4A, MICB, BRD2, LEFTY1

Column: 13099_2021_474_MOESM5_ESM.xlsx-F_Lachnospiraceae_RNT-ens_gene_id
Caption: The integral fine mapping results are shown in Additional file **5**  Additional file 5: Table S5. Fine mapping results for gut microbiota in sigmoid colon
Genes (77): RPS18, SLC25A41, RBM23, SNRPC, DHRS1, JAGN1, RTEL1, RGS19, ARMC12, MARCHF2, KLHL36, SRGAP3, KLHL5, RPUSD3, GRM4, LNPEP, MTHFSD, TATDN2, PEX7, XAB2, FOXC2, BLTP3A, FAM171B, PM20D1, JARID2, MAP7, TWSG1, CGGBP1, RPS28, APOB, POU1F1, HLA-DMA, PCMTD2, KHNYN, ERAP1, ITPR3, FSIP2, RAB29, SPATA9, KIAA0825, RAB31, ERAP2, TGM1, GXYLT2, SKIC3, NFASC, MMS22L, CERS4, BAK1, SDR39U1, LIME1, CAST, DHRS4L2, CRELD1, OPRL1, RPS10, CBLN3, NAPG, C5orf22, NUCKS1, GPR27, HSD17B8, USP45, NKAIN4, GTF2F1, DHX36, CD209, HAUS4, TAF11, TLR1, NDUFAF4, RPL10A, HBP1, SH2D3A, THAP5, GPR108, PEX11G

Column: 13099_2021_474_MOESM5_ESM.xlsx-F_Lachnospiraceae_RNT-mol_name
Caption: The integral fine mapping results are shown in Additional file **5**  Additional file 5: Table S5. Fine mapping results for gut microbiota in sigmoid colon
Genes (78): HBP1, KIAA0825, NDUFAF4, SDR39U1, RGS19, FAM171B, SNRPC, PCMTD2, TGM1, THAP5, JAGN1, BAK1, ITPR3, GXYLT2, BLTP3A, GPR27, SKIC3, LNPEP, DHRS4L2, SPATA9, RPS18, ERAP1, TAF11, NUCKS1, POU1F1, GPR108, GTF2F1, FOXC2, MARCHF2, PEX11G, CD209, CBLN3, NAPG, LIME1, KHNYN, TLR1, MMS22L, PEX7, ERAP2, TATDN2, C5orf22, TWSG1, HSD17B8, HAUS4, SLC25A41, FSIP2, DHRS1, RPL10A, GRM4, PM20D1, USP45, RAB31, TBC1D7, NKAIN4, RPS28, XAB2, KLHL36, DHX36, MAP7, APOB, HLA-DMA, RPUSD3, RPS10, SH2D3A, NFASC, RTEL1, MTHFSD, OPRL1, KLHL5, CRELD1, ARMC12, RAB29, RBM23, CAST, CGGBP1, SRGAP3, CERS4, JARID2

Column: 13099_2021_474_MOESM5_ESM.xlsx-F_Peptostreptococcaceae_RNT-ens_gene_id
Caption: The integral fine mapping results are shown in Additional file **5**  Additional file 5: Table S5. Fine mapping results for gut microbiota in sigmoid colon
Genes (49): GALNT1, TEX29, OPN3, GLIPR1, COG6, VPS33B, PKD1L2, GCSH, RCCD1, PEX11A, FASTKD4, SV2B, MOCOS, RAB22A, ARHGEF7, SLC22A1, SLC1A4, MRPL18, NDUFAF6, NOVA1, SEMA4B, CAPS2, IQGAP1, GDPGP1, CIBAR1, MAPK8, CMIP, SUSD2, ARHGAP22, KLHL14, WDR64, CEP68, CENPN, ZNF24, CRYBB2, GTF2H5, SUMF1, RAB20, RGS7, LIPI, WTAP, KRR1, HPS4, CHML, CFAP418, UNC45A, CARS2, GLIPR1L2, AGAP4

Column: 13099_2021_474_MOESM5_ESM.xlsx-F_Peptostreptococcaceae_RNT-mol_name
Caption: The integral fine mapping results are shown in Additional file **5**  Additional file 5: Table S5. Fine mapping results for gut microbiota in sigmoid colon
Genes (50): GALNT1, HPS4, SUSD2, SOD2, CMIP, PKD1L2, LIPI, GCSH, PEX11A, RAB20, KLHL14, MOCOS, NDUFAF6, RAB22A, AGAP4, UNC45A, SLC1A4, ARHGAP22, ZNF24, CAPS2, NOVA1, GTF2H5, SV2B, MRPL18, ARHGEF7, CEP68, COG6, MAPK8, TEX29, CRYBB2, WTAP, CHML, OPN3, KRR1, FASTKD4, GDPGP1, CIBAR1, SUMF1, RGS7, SEMA4B, VPS33B, GLIPR1L2, IQGAP1, CENPN, SLC22A1, GLIPR1, CARS2, WDR64, CFAP418, RCCD1

Column: 13099_2021_474_MOESM5_ESM.xlsx-F_Porphyromonadaceae_RNT-ens_gene_id; 13099_2021_474_MOESM5_ESM.xlsx-F_Porphyromonadaceae_RNT-mol_name
Caption: The integral fine mapping results are shown in Additional file **5**  Additional file 5: Table S5. Fine mapping results for gut microbiota in sigmoid colon
Genes (42): ARHGAP22, IL12RB1, C19orf44, ARFGEF2, PSCA, WDR7, POLI, HAUS8, IQCN, NUP35, AGAP4, CAPZA2, MDFIC, LYNX1, NMRK1, OCEL1, VSIG10, TSNARE1, ZFP41, SLC9A8, SLC2A9, ANKLE1, PLVAP, PGPEP1, DDX27, MRPL34, RAB22A, ADGRL2, SUDS3, PGLS, MROH6, MVB12A, DUSP19, PDE4C, KATNAL2, ABHD8, TES, CSE1L, MET, ZNF623, PREX1, MAPK8

Column: 13099_2021_474_MOESM5_ESM.xlsx-F_Rhodospirillaceae_RNT-ens_gene_id; 13099_2021_474_MOESM5_ESM.xlsx-F_Rhodospirillaceae_RNT-mol_name
Caption: The integral fine mapping results are shown in Additional file **5**  Additional file 5: Table S5. Fine mapping results for gut microbiota in sigmoid colon
Genes (88): P4HA2, TDRD10, GYG1, C1orf159, G6PC2, ZNF506, SLC35E2B, ATAD3B, SLC30A8, ZNF333, HSD17B13, ANKK1, ASPG, ITGB3BP, CLXN, RAPGEF6, ZNF682, PTPN13, EFCAB7, DRD2, TMPRSS5, ANKRD9, THBS3, ANKRD65, CDC42SE2, ALB, ZNF717, RNF170, KLHDC4, CDH15, HSDL2, ANAPC4, NADK, ENTREP3, RBM26, TDRD9, ZFYVE21, PPP1R13B, XRCC3, ACSL6, HOOK3, SMIM19, ALG6, PERM1, PI4K2B, SAMD12, CCNL2, KIF3A, AGRN, IL6R, TTC12, SPC25, CDC26, RNF166, MAPK10, CERS6, CEP170B, ACAP3, ANK1, SLC22A31, CREB3L4, LGI2, TSSK6, ZNF93, TECR, NAP1L5, SIVA1, AGTR1, HINT1, INTS3, RNF183, S100A1, SCNN1D, UTP23, CYP4F11, PIEZO1, MCM4, S100A13, ZNF714, ZNF253, INTS11, SUSD1, ZGRF1, AP3M2, S100A16, ZNF626, MFHAS1, MFF

Column: 13099_2021_474_MOESM5_ESM.xlsx-F_Ruminococcaceae_RNT-ens_gene_id; 13099_2021_474_MOESM5_ESM.xlsx-F_Ruminococcaceae_RNT-mol_name
Caption: The integral fine mapping results are shown in Additional file **5**  Additional file 5: Table S5. Fine mapping results for gut microbiota in sigmoid colon
Genes (30): NUDT6, LRRFIP2, CARF, MRC1, RNF207, NPHP4, SCUBE2, C1QL3, STK33, CUBN, DENND5A, TRDMT1, DCLK3, TRAPPC12, RSU1, GPR153, NMUR1, PTER, TMEM41B, TRIM66, COLEC11, CGGBP1, PXDN, SPOCK3, AMPD3, TPO, RNF180, CNTN6, POU1F1, EEPD1

Column: 13099_2021_474_MOESM5_ESM.xlsx-F_Streptococcaceae_RNT-ens_gene_id; 13099_2021_474_MOESM5_ESM.xlsx-F_Streptococcaceae_RNT-mol_name
Caption: The integral fine mapping results are shown in Additional file **5**  Additional file 5: Table S5. Fine mapping results for gut microbiota in sigmoid colon
Genes (74): SEC16A, IFNAR1, SULT1A2, SSNA1, ZNF519, PSMG2, STRC, DPP7, SULT1A1, TUFM, STPG3, ARL14EP, ENTR1, STAT4, PNPLA7, URB1, SRR, ARRDC1, SLC35G1, CATSPER2, MAN1B1, ABR, LRRFIP2, NPDC1, INPP5E, GLIPR1, FRA10AC1, HELLS, GLIPR1L2, NOC3L, EIF3C, TMEFF2, DCLK3, ZNF79, ZNF518A, MALT1, CAPS2, PRELID3A, IRF6, SEH1L, CCNDBP1, MYOF, GPR35, NPIPB9, TCTN3, ZSCAN29, SGF29, SYNJ1, MAPDA, DIPK1B, NPIPB7, NSMF, LRRC57, CAPN3, WRN, KRR1, NOXA1, CEP192, DNLZ, PIK3C3, TCP10L, SPIRE1, SH2B1, MIPEP, METTL15, ENTPD2, NELFB, KCTD12, NDUFA10, AQP12A, SMYD4, HDAC4, C1QTNF9, CCDC183

Column: 13099_2021_474_MOESM5_ESM.xlsx-F_Sutterellaceae_RNT-ens_gene_id; 13099_2021_474_MOESM5_ESM.xlsx-F_Sutterellaceae_RNT-mol_name
Caption: The integral fine mapping results are shown in Additional file **5**  Additional file 5: Table S5. Fine mapping results for gut microbiota in sigmoid colon
Genes (52): KLHDC4, STYX, QTGAL, TXNDC16, TIPRL, SRR, AQP12A, NDUFA10, MAEL, ERO1A, TMX1, OGFOD3, FN3K, FAM228B, GPR35, DROSHA, PXK, PDHB, HESX1, C5orf22, PIEZO1, WDR45B, NME7, HEXD, NARF, FN3KRP, FAM78B, GATB, SEMA3A, ASB14, RNF166, SEMA3D, CDH15, MBNL1, FAM228A, SLMAP, DCLK2, NCOA1, TBCD, EXOSC10, ABR, P2RY12, PFN4, CCDC66, SMYD4, CCDC181, HDAC4, TP53I3, SLC22A31, RPP14, TMEM98, CCDC57

Column: 13099_2021_474_MOESM5_ESM.xlsx-F_Veillonellaceae_RNT-ens_gene_id
Caption: The integral fine mapping results are shown in Additional file **5**  Additional file 5: Table S5. Fine mapping results for gut microbiota in sigmoid colon
Genes (48): SCD5, PLVAP, ANK1, ZNF717, IL12RB1, RNF103, BARD1, IQCN, ABHD8, MVB12A, FAM78B, HAUS8, SUCLG1, ARHGEF5, SMIM19, PLEKHA1, IMMT, ARHGEF35, PGPEP1, C19orf44, GGCX, DRD2, OCEL1, TMPRSS5, FGFR2, AP3M2, RNF170, ALDH9A1, MAP10, MRPL35, ATIC, MRPL34, HOOK3, REEP1, ANKK1, ANKLE1, PLGLB1, POLR1A, CHMP3, COA6, PDE4C, NOAZFP, MGST3, IL15, RETSAT, TTC12, CAPG, PGLS

Column: 13099_2021_474_MOESM5_ESM.xlsx-F_Veillonellaceae_RNT-mol_name
Caption: The integral fine mapping results are shown in Additional file **5**  Additional file 5: Table S5. Fine mapping results for gut microbiota in sigmoid colon
Genes (49): NOAZFP, IMMT, ARHGEF5, ALDH9A1, RNF170, ANKK1, HAUS8, C19orf44, ARHGEF35, CTAGE8, OCEL1, MRPL34, GGCX, SMIM19, PGPEP1, POLR1A, TTC12, PLEKHA1, FAM78B, HOOK3, IQCN, PLVAP, FGFR2, ZNF717, ANK1, PGLS, REEP1, SUCLG1, SCD5, DRD2, TMPRSS5, ATIC, MRPL35, IL15, ANKLE1, IL12RB1, MVB12A, RNF103, PDE4C, ABHD8, RETSAT, MGST3, MAP10, COA6, BARD1, PLGLB1, CAPG, CHMP3, AP3M2

Column: 13099_2021_474_MOESM5_ESM.xlsx-G_Acidaminococcus_RNT-ens_gene_id; 13099_2021_474_MOESM5_ESM.xlsx-G_Acidaminococcus_RNT-mol_name
Caption: The integral fine mapping results are shown in Additional file **5**  Additional file 5: Table S5. Fine mapping results for gut microbiota in sigmoid colon
Genes (119): GCSH, HEBP2, KLHL36, TPO, CENPN, TMEM230, ATP2B4, PSMG2, CPN2, BORCS5, LRRC15, CACNA2D4, HPS4, SPIRE1, IQCN, GNG8, PNMA8B, DMWD, AMDHD1, FMOD, XXYLT1, DHRS11, FAM86B2, CERS6, PLVAP, ST8SIA1, AGAP6, GPR179, SNTG2, INTS11, C2CD5, NEIL2, CRYBB2, PRCP, IFRD1, LTA4H, TMEM44, SNRPF, CLXN, PRKD2, SYNRG, PDE4C, VSTM5, PGLS, AGRN, SPATA24, TADA2A, PYROXD1, ANKRD65, MVB12A, NHSL1, IMMP2L, SMCO4, XRCC2, CMIP, NFASC, PCGF2, GOLT1B, LSG1, PRELID3A, G6PC2, BKGD, NMUR1, C19orf44, IGFL2, CEP192, TMCC3, PGPEP1, ACAP3, SEH1L, PPP1R2, PXDN, MTHFSD, CCDC90B, ECT2L, RTP4, MED17, MYO19, DKK1, DOCK4, ASAH2B, SCNN1D, SH3YL1, SUSD2, PNMA8A, LSMEM1, ABHD8, IL12RB1, C1orf159, SLC35E2B, SMIM30, FAT3, PKD1L2, NADK, PERM1, MRPL34, OCEL1, GGNBP2, ADRA1D, AGAP4, TAF1B, ASAH2, CCNL2, DDX52, ATAD3B, ZNF519, GYS2, HECA, TMEM183A, FKRP, FOXC2, MRM1, CTSB, HAUS8, SPC25, REEP2, EHHADH, DNAJC18, ANKLE1

Column: 13099_2021_474_MOESM5_ESM.xlsx-G_Aestuariispira_RNT-ens_gene_id
Caption: The integral fine mapping results are shown in Additional file **5**  Additional file 5: Table S5. Fine mapping results for gut microbiota in sigmoid colon
Genes (84): FBXO27, PPP1R14A, FBXO17, RAD9A, CAPN12, ATP11B, GSTP1, ZNF529, ZNF841, KNOP1, C6orf163, GDE1, ZNF160, ZFYVE28, RNF4, SLC35A1, CCDC91, PTPRCAP, PSMG4, LRFN4, PAK4, ZNF880, PDE9A, ZNF665, ACSM5, BANF1, TWSG1, C19orf33, ZNF761, PACS1, ACTN3, CRHR2, RHOD, HEATR3, GRK4, ZNF415, OPN4, ZNF320, ACSM3, MTHFR, CATSPERG, KIAA0408, SMCO2, ZNF528, NUTM2A, NDUFV3, SPOCK3, PPID, CLCN6, NAPG, LILRA3, ADCY7, MTCL3, TMEM144, ZNF83, EID2B, TMC4, ZNF607, ZNF331, ZNF468, SIPA1, CTSF, NDUFA3, ZFP30, ZNF600, NQO2, MAP6D1, RPS6KB2, NDUFV1, ETFDH, ELOVL2, ZNF585B, CBLN1, SIPA1L3, RAB31, SMIM8, RSPH1, DOK7, ZNF534, CPVL, ZNF573, MYLK4, NUDT8, COQ7

Column: 13099_2021_474_MOESM5_ESM.xlsx-G_Aestuariispira_RNT-mol_name
Caption: The integral fine mapping results are shown in Additional file **5**  Additional file 5: Table S5. Fine mapping results for gut microbiota in sigmoid colon
Genes (85): ELOVL2, PPID, RAB31, MAP6D1, ZNF415, CBLN1, ZNF573, ACTN3, SMIM8, CATSPERG, ZNF528, SMCO2, SPOCK3, PACS1, ZNF468, FBXO17, MYLK4, ZNF160, NDUFV1, SIPA1L3, COQ7, TWSG1, ZFYVE28, ACSM3, GRK4, NUTM2A, PTPRCAP, CPVL, ZNF331, RSPH1, PPP1R14A, KIAA0408, ZNF665, ZNF529, MTCL3, OPN4, EID2B, BANF1, ZNF607, GDE1, GSTP1, ZNF534, TMC4, ZNF320, NAPG, ZNF585B, ZNF761, CTSF, CHN2, LILRA3, RPS6KB2, CLCN6, C6orf163, CRHR2, NDUFA3, NDUFV3, KNOP1, ADCY7, ATP11B, FBXO27, RNF4, MTHFR, HEATR3, NQO2, DOK7, ZNF83, CAPN12, CCDC91, TMEM144, ZNF841, ZFP30, ACSM5, ETFDH, ZNF600, PSMG4, RHOD, NUDT8, PDE9A, SIPA1, PAK4, C19orf33, LRFN4, SLC35A1, ZNF880, RAD9A

Column: 13099_2021_474_MOESM5_ESM.xlsx-G_Akkermansia_RNT-ens_gene_id
Caption: The integral fine mapping results are shown in Additional file **5**  Additional file 5: Table S5. Fine mapping results for gut microbiota in sigmoid colon
Genes (46): SSPN, PRCP, SLMAP, ERI2, MOXD1, PSMA6, PPP2R3C, TMX3, EML1, MYLK4, C7orf25, SLIT2, SNX7, CCDC90B, PSMG4, MTBP, NTPCR, CRYM, LPIN2, PDHB, MED21, RPA3, CCDC91, SLC18B1, NTAQ1, GPR158, VNN2, ACSM1, PXK, RALGAPA1, ACSM3, RPP14, MAP10, LSAMP, SMCO2, LDAF1, ACOX2, PACRGL, ACSM5, DNAI7, CDH19, PIK3C3, TBC1D31, TM7SF3, NQO2, WDR25

Column: 13099_2021_474_MOESM5_ESM.xlsx-G_Akkermansia_RNT-mol_name
Caption: The integral fine mapping results are shown in Additional file **5**  Additional file 5: Table S5. Fine mapping results for gut microbiota in sigmoid colon
Genes (47): MTBP, DNAI7, NQO2, C7orf25, VNN2, SLC18B1, RPP14, PPP2R3C, MAP10, PACRGL, PSMG4, LDAF1, NTPCR, PXK, LSAMP, MED21, RALGAPA1, TMX3, NTAQ1, PSMA6, ERI2, SSPN, MOXD1, PDHB, SMCO2, CDH19, CCDC90B, TBC1D31, PIK3C3, EML1, RPA3, SLMAP, SNX7, GPR158, CRYM, LPIN2, CCDC91, NPIPB3, TM7SF3, ACSM1, ACOX2, ACSM5, PRCP, ACSM3, MYLK4, SLIT2, WDR25

Column: 13099_2021_474_MOESM5_ESM.xlsx-G_Alistipes_RNT-ens_gene_id; 13099_2021_474_MOESM5_ESM.xlsx-G_Alistipes_RNT-mol_name
Caption: The integral fine mapping results are shown in Additional file **5**  Additional file 5: Table S5. Fine mapping results for gut microbiota in sigmoid colon
Genes (46): ZNF783, OCEL1, CHMP1A, MRPL34, PDE4C, CEBPZ, SPATA7, ALDH7A1, TLE1, PTPN21, PDIA4, ABHD8, PGPEP1, FEZ2, ANKLE1, GALC, PLVAP, FANCA, ZNF786, EPHA4, CSRP2, LRRC61, C19orf44, MVB12A, IQCN, PIEZO1, ATP6V0E2, CDK10, DBNDD1, IL12RB1, ZNF467, PGLS, PRKD3, AMACR, SETD9, RPL13, DNAJC21, DRC4, SPTSSB, HAUS8, ZNF425, SPIRE2, CDH15, STRN, SLC22A31, DEF8
